Paper: PMC10010437
Gene lists read by software from the paper's tables and supplementary files (Rummagene). Names were converted to human gene symbols, whatever the organism studied; row order is not kept.

Column: Table4.XLSX-Sheet1-Additional_file_4_Table_S4_Primer_sequences_for_diagnostic_de_novo_variants
Caption: Click here for additional data file
Genes (11): COL1A1, COL1A2, COL2A1, EBP, FGFR3, GLI3, NR2F1, RAF1, RARB, SMARCA4, ZC4H2

Column: fgene-14-1032346.nxml--Exome_sequencing_results
Caption: Furthermore, fourteen (36.8%) novel SLBs-related variants were identified and analyzed in the present study (**Table 4**)  Analysis of novel variants identified in this studyGeneCOL2A1CUL7DYNC2H1GLI3HSPG2RARBSEC23BXYLT1ZC4H2
Genes (14): DYNC2H1, EBP, FGFR3, HSPG2, LARS1, NR2F1, PPIB, PYCR1, RAF1, RARB, SEC23B, SMARCA4, XYLT1, ZC4H2

Column: fgene-14-1032346.nxml--Abbreviation
Genes (10): DYNC2H1, EBP, FGFR3, LARS1, NR2F1, PPIB, PYCR1, RAF1, RARB, SMARCA4
